Gene lists read by software from the paper's tables and supplementary files (Rummagene). Names were converted to human gene symbols, whatever the organism studied; row order is not kept.

Genes (100): DNAH7 FER1L6 AKAP6 DNAH14 TEKT3 FAT2 RFC1 TTN SETX ABCA12 PKHD1L1 PHIP DNAH5 SYNE1 MYOM1 CMYA5 MKI67 LRTM3 ROS1 PCLO MDN1 DNAH10 WDR87 FAT4 FRY DNAH12 GARIN3 ECPAS SYNE2 ADGRL3 RYR3 KMT2C ANK3 DNAH9 DNAH11 CSPP1 SCN10A CSMD3 VIT PKHD1 DMXL2 AKAP9 SAMD9L DNAH17 ZNF292 LRP1B KNTC1 NBEA TRIP11 MUC16 DNAH3 IGF2R VPS13A CNTNAP5 BIRC6 DNAH1 CSMD1 ZFHX4 ASPM URB1 DCHS2 DOCK2 FAT1 DNAH6 ADGRV1 FAT3 UTRN NEB DST ITPR2 MYH8 LRP2 LAMA2 F5 MYO15A CEP290 COL6A5 TEX15 DNAH2 NAV3 KNL1 XIRP2 BRCA2 KIF13B USF3 BLTP1 FSIP2 PKDREJ RYR2 ZNF546 DNAH8 APOB SVEP1 NBEAL1 USH2A AHNAK SCN2A HMCN1 SACS KMT2E
Column: 41525_2019_107_MOESM2_ESM.xlsx-COAD-Gene
Caption: exception of PCPG, TGCT, THYM, MESO, DLBC, and CHOL (FWER, raw p-value*33, <0.05) (Fig. **1**)  Supplementary Data 1

Genes (79): ACOT11 BUB3 BIRC7 AARD AVEN ABRACL ABRA MAST2 ANKRD13A BEND6 AICDA B3GAT2 ATP6V1H ARIH1 BACE2 ATF3 ACO2 SPATA46 ARID3C AIMP1 ARMC10 B4GALT2 C1QTNF3 ARSG ZNF850 HIKESHI AQP6 BEX2 CRYBG2 BIVM NEBL BCL2L2-PABPN1 ASB7 C1orf35 ACP2 BAALC APOL6 BLVRB ANKRD66 ABT1 C1orf185 ASF1B AREG AKR1B1 ARPC1B ANKRD49 R3HDM1 BABAM1 ASRGL1 MAJIN TTN AMH BSX ABCE1 APOBEC2 BOK ATOX1 ARRDC4 ARSA APOA5 ACTR3 B9D2 BPIFA1 HAPSTR1 CFAP97D1 BET1 BMAL2 INSYN1 ASPDH ADIPOR1 ARMH3 ASB1 REC114 BCL2 BTG2 ASIP ALDH3B1 C10orf105 C1QTNF9B
Column: 41525_2019_107_MOESM2_ESM.xlsx-CESC-Gene
Caption: exception of PCPG, TGCT, THYM, MESO, DLBC, and CHOL (FWER, raw p-value*33, <0.05) (Fig. **1**)  Supplementary Data 1

Genes (99): STAB2 TRPM7 TENM1 CELSR2 NEB ALMS1 DNAH2 FAM171A1 IL18RAP SH3TC1 DMXL2 THSD7A RYR3 RP1L1 MUC16 CELSR3 CAMP MGAM PRKDC WDFY3 FAT3 KIF21A RNF213 RBBP6 PLCG1 KMT2D CCDC73 DNAH10 PTPRZ1 SYNE2 BOD1L1 FCGBP FAT4 ZNF366 DCHS1 VPS13B DOP1A TNKS CD101 AGAP1 POLE CACNA1D SYNE1 DYNC1H1 POLQ ANK3 HMCN1 CREBBP PCDHGA11 FANCM BDP1 PRDM2 CRKL SCAF11 FBN3 ZFHX3 FAT1 TARS1 MDN1 LENG8 DSP FAT2 MACF1 AHNAK2 ZNF721 AGO2 SPEN CIT ATM TEP1 TTC3 LRP1 MAN2A1 TNC DOCK3 OBSCN TRRAP RIF1 HERC1 SMARCA2 BSN R3HDM1 LYST LATS2 ADAMTS2 HERC2 ZNF516 PLEC TTN EXOC2 LARP1 TOGARAM1 LAMA3 LAMA2 PSME4 CCDC18 NUP210 ZNF445 GOLGB1
Column: 41525_2019_107_MOESM2_ESM.xlsx-STAD-Gene
Caption: exception of PCPG, TGCT, THYM, MESO, DLBC, and CHOL (FWER, raw p-value*33, <0.05) (Fig. **1**)  Supplementary Data 1

Genes (89): GPR65 FSIP2 CTAGE6 NEDD9 METAP2 AKIRIN2 GPHA2 ACTG2 NDUFAF6 POTEF VPS26A STXBP5L FKBP11 DTD2 DPH6 FAM114A1 DNAJA2 ARL9 OR1J4 ACAT2 NMNAT1 ID3 CLIC2 PPA2 CPNE9 FAM167A NPM2 LCN1 ANXA10 GPR149 ZRANB1 C1orf159 RIOK1 GSG1L EFNA3 VTI1A DIRAS2 SHLD1 SPAG17 ROS1 PMCH ARHGAP15 ASPM PEX11A IL5 CTXN3 CMYA5 TMEM268 GPR15LG AMELY OR9A4 CGRRF1 APOOL LRRC75B UGT2A1 GNG5 DNAH7 BEND2 LBX1 TTN MMRN2 CNOT7 ADAMTS20 DMXL1 CGB8 SPAG16 MUCL1 TECTB MUC16 NEBL DERL1 DNAH10 DNAJC24 MS4A14 SAMD9 DNAH8 PLAGL1 RASGRP1 TEX15 LRP1B DHFR2 GPX8 SACK1B ENPEP PLA2G12A MAP3K5 RPRD1A SERPINI1 HBB
Column: 41525_2019_107_MOESM2_ESM.xlsx-BLCA-Gene
Caption: exception of PCPG, TGCT, THYM, MESO, DLBC, and CHOL (FWER, raw p-value*33, <0.05) (Fig. **1**)  Supplementary Data 1

Genes (98): SHANK2 SORCS3 DMBT1 COL5A3 COL11A1 LCT FCGBP ANK3 CACNA1C SCN5A PTPRT ANK2 CDH23 DNAH10 ZNF804A TIAM1 USH2A ALPK2 RYR2 ATP1A2 MUC17 MYO18B CRB1 NEB HYDIN TECTA ADAMTS20 PCNX2 NPAP1 NOD2 VCAN SORL1 LRP1B CSMD2 TG KIAA1217 CSMD1 PAPPA2 FMN2 FAT3 XIRP2 AHNAK2 SLIT3 FRAS1 SPTA1 OBSCN TENM2 DNAH8 MYO5B CSMD3 LRP2 HIVEP3 RYR1 DSP PKHD1L1 PRDM16 ERICH3 PCLO FBN3 MCTP2 SCN11A RP1 PTPRB GRIN2A MYH7 PCDH17 SDK1 APOB SPTB RYR3 DNAH7 DNAH5 C3 MUC16 IGSF10 SYNE1 KALRN CACNA1E TTN ANO2 COL3A1 ADGRV1 UNC13C TRPM6 TRANK1 DSCAM FAM171A1 DNAH3 DNAH17 ALK DNAH11 ARAP2 FREM1 FAT4 DYSF SCN10A NOS1 ACAN
Column: 41525_2019_107_MOESM2_ESM.xlsx-SKCM-Gene
Caption: exception of PCPG, TGCT, THYM, MESO, DLBC, and CHOL (FWER, raw p-value*33, <0.05) (Fig. **1**)  Supplementary Data 1

Genes (90): CRLS1 ARL6IP1 MAN2A2 NKIRAS2 RABL2A TTN SPAG7 PCDHA9 ZFYVE19 SAP30L MRGBP ADRA1B GATA6 GHRL UNC119B SLC38A12 DNAH10 BPIFA2 MRPL37 ZNF441 PSMF1 FLNC CUBN NCF1 STK32A COQ7 XIRP2 ADAMTS9 VWDE KRT73 CNTN1 SOWAHA SLC7A6OS BNIPL AHNAK2 MFSD8 ABCA13 TCEANC2 YLPM1 RBP5 ISOC2 POU2AF2 TSHZ3 NCALD RHBDD2 PCDHGA7 CSMD1 C6orf62 PCLO ARID2 ANKRD23 NTMT2 LYVE1 ST18 RNPS1 GALNT10 ZNF688 KRTAP20-2 VPS26A UROS BAG1 XPO4 MEPCE DUSP15 FANCD2OS MOV10 ZNF717 OR6C2 CXCL10 BCL2L13 MAF1 PCDHA3 SLC36A1 RFLNA CFAP65 HMOX1 LGALS16 RELA MINDY1 SLC7A4 LGALSL MUC16 THSD1 ALDOC KRABD1 MORN4 DEFB4A REEP1 SORD PKD1L3
Column: 41525_2019_107_MOESM2_ESM.xlsx-LUSC-Gene
Caption: exception of PCPG, TGCT, THYM, MESO, DLBC, and CHOL (FWER, raw p-value*33, <0.05) (Fig. **1**)  Supplementary Data 1

Genes (98): NAV3 MUC16 CTNND2 NALCN CACNA1E NLRP3 MYO18B HRNR DNAH11 CNTNAP5 PAPPA2 USH2A ADAMTS12 PXDNL TG CSMD2 COL24A1 LRP2 FAT4 NLRP13 DNAH9 COL14A1 DOCK2 PCDH17 OBSCN LAMA1 CUX2 COL6A3 ADGRG4 PCDH15 PCDH10 LPA MMRN1 FLNC PKHD1L1 COL3A1 AGO1 NRXN1 TTN COL11A1 PKHD1 CSMD1 HECW1 ZNF208 SORCS3 ST6GAL2 PPP1R3A NEB MUC17 KRT72 DCDC1 SI SPHKAP GPR158 TNR CDH12 SYNE2 DNAH3 FBN2 RP1L1 FAT3 COL22A1 SORCS1 ANK2 SPTA1 OTOGL RYR3 PTPRD PCLO UNC79 LAMA2 SPEG FLG2 LRRC7 ADGRB3 MGAM LRP1B ZNF536 MXRA5 COL19A1 FLG RYR2 FAM135B HMCN1 PLXNA4 CSMD3 CDH10 PCDH11X XIRP2 ZNF804A MTCL1 ZFHX4 ASTN1 COL5A2 ZNF831 APOB RELN RYR1
Column: 41525_2019_107_MOESM2_ESM.xlsx-LUAD-Gene
Caption: exception of PCPG, TGCT, THYM, MESO, DLBC, and CHOL (FWER, raw p-value*33, <0.05) (Fig. **1**)  Supplementary Data 1

Genes (100): FILIP1 TSNAX OGT RBCK1 TLK1 SYNE1 NID2 TSGA10 NBEAL1 MYCBP2 RRM2 PPP3CB DCN SNX9 CDK3 NELFA CAPS2 AGAP1 DTNA PER2 OPN3 PHF7 ACTR3 IGF2BP2 OLIG3 CXCR4 POMP RASGRF1 ZNF507 GABPB1 ATRX BIRC2 CFAP43 GMNC SKA1 DMXL2 UGGT1 LNPEP FCHSD1 XPO1 CMYA5 SLC4A9 XIRP2 RAB10 NEB ADGRV1 KIAA1217 TBPL2 PTPN13 CCDC88A CCSER2 PREB IL25 CAND1 TNFSF12 PLCB1 SACS TRPC1 UGCG SETD3 NPHP3 DNAH6 PKD1L3 SV2C LYAR TTN MOB1A KLF14 IFNGR1 RP9 DNAH10 STX1A ZNF106 DISP1 BAAT PYROXD2 SLC24A1 ZCCHC4 NPNT DST AASS ZMYND8 TMC7 GCSAM METTL16 COG5 PUS7L STATH PPP2R3B TECTB ODF2L FCHO2 ITGA5 HERC1 WFDC12 ITGA8 TASOR2 GMIP LRRC36 OR52H1
Column: 41525_2019_107_MOESM2_ESM.xlsx-BRCA-Gene
Caption: exception of PCPG, TGCT, THYM, MESO, DLBC, and CHOL (FWER, raw p-value*33, <0.05) (Fig. **1**)  Supplementary Data 1

Genes (100): ZNF445 CSPP1 RFC1 CCDC144A CNTNAP3 MYH13 ABCA13 CEP162 RGS4 CCNI RSPH9 RGS22 STXBP5L TLR2 NAA35 LRP2 RNF17 DDX60L MUC16 LY75-CD302 TRPM8 IRAK3 RYR3 INPP4A PALB2 SACS ZFP90 RBL1 SLC37A2 REV3L GLCE TLR4 NPC1 ZNF616 KCNU1 OR14K1 TEX15 TNIP3 CLMN SAGE1 ITPR2 DDX46 TTN CFAP36 LRRTM2 RALB CCDC146 MYH10 ZNF491 EGFL6 CLEC7A NAV3 GPR156 ZNF549 ZNF106 MTHFD1L CPED1 MLANA ANO6 ADGRB3 RPGRIP1L TGM5 PKHD1L1 CAPRIN1 ARHGEF26 ASXL3 NRAP SPATA31H1 GPR179 CFAP53 ABCA1 DNAAF9 TMPRSS11B FRY DUSP19 MMRN1 DERA NEB XIRP2 ANKRD35 DZIP1 TASOR MAGI3 PDGFC SYNE1 NEDD1 NOL4 AADACL3 WDR72 PXK LMBRD2 NUP98 VCAN FRMD3 MYO3B IQSEC3 PDE6C ABCA8 RANBP2 ZNF454
Column: 41525_2019_107_MOESM2_ESM.xlsx-READ-Gene
Caption: exception of PCPG, TGCT, THYM, MESO, DLBC, and CHOL (FWER, raw p-value*33, <0.05) (Fig. **1**)  Supplementary Data 1

Genes (93): EPS15 CNGB1 CCDC78 CCL11 CCL18 LY9 APOD ARPC1A CCDC198 ERI3 ATOSA CASQ2 WDR93 AOC3 BUB1B NBN CD276 B3GNT3 ACSM3 GPRC5A NPY4R CABP1 C20orf141 CLSTN1 FAM181A GLIPR1L1 AOPEP FBXO27 CCR8 ECSCR CFAP263 CENPV EN1 MOV10L1 CRYBB1 COL9A2 ABHD2 NUDT17 NABP2 ZNF358 EXOSC7 CEBPE CYP1A1 CCL2 ZNF460 SSUH2 CACNG3 DIPK1C CXCL1 EDEM2 BBOF1 TRPV2 GJA4 FAXDC2 B3GLCT COL21A1 LRRC40 CNR2 CXCL17 GALNT16 HPS4 GP6 UGT1A10 TCIM B4GALNT3 CDKL3 GGT5 SRRM1 DHRS7C CKMT1A C9orf153 CTSC ADCY1 SCAF1 TBCK MMP14 NSMAF CABCOCO1 FOXJ1 CYB561A3 CALHM3 CARF GNB1L CDK5R2 EEIG2 GGPS1 NFIX CKAP2L CCDC81 E4F1 ARRDC5 MTHFD1 FAM107B
Column: 41525_2019_107_MOESM2_ESM.xlsx-LIHC-Gene
Caption: exception of PCPG, TGCT, THYM, MESO, DLBC, and CHOL (FWER, raw p-value*33, <0.05) (Fig. **1**)  Supplementary Data 1

Genes (98): TTN ADGRV1 KRT3 APBB3 PLA2G2A SLC35B1 TMPPE OR8B2 TLX2 ISLR KIF21A KIAA1549L GMEB2 DYRK2 SCGB2B2 ZNF268 CBX6 GLE1 NOL11 EPHA8 ZBTB40 CLEC4G PCBP3 FAM24B SND1 KIFC1 DHFR2 SPRR3 APPBP2 EMILIN1 OR4X1 TMEM92 HDAC2 SLC22A15 SLC43A2 CNTRL RP1L1 EFR3A CDH22 SEC24A TPP1 CIITA RENBP BUD13 SYVN1 NTPCR NTAN1 FLNA GLP1R SFXN1 RIMBP3 PLD6 VAPB TFAP2D TTYH3 PALLD CCZ1B OBSCN ATXN7 GCN1 CHRNA2 SEPTIN7 BRD3 DICER1 DNAH11 SLC27A5 MYT1 PPP1R13L FOXN3 IPCEF1 NEB HSD3B7 ARSA CYP19A1 MUC16 PDHB FNDC11 DNAH10 CIAO3 DHH MROH5 MTMR3 NCOR2 LHFPL2 ZNF395 BLOC1S1 RORC FBXO34 DONSON EIF2B2 COPS3 RYR2 RAI1 CARNMT1 ELK3 ATP6AP1 BLVRA SIRT4
Column: 41525_2019_107_MOESM2_ESM.xlsx-HNSC-Gene
Caption: exception of PCPG, TGCT, THYM, MESO, DLBC, and CHOL (FWER, raw p-value*33, <0.05) (Fig. **1**)  Supplementary Data 1

Genes (100): TRIP12 DOCK1 LAMA1 RNF213 PCDH15 DNAH5 MYOM2 ABCA12 DNAH11 PKD1L1 MUC17 DCHS1 PDE4DIP MED12L USH2A HERC2 RELN HMCN1 PCLO VWF MGAM DNAH7 DNAH9 TTN ZNF292 DNAH8 MACF1 NF1 DNAH3 DYNC2H1 DNAH1 SYNE2 VCAN MED13 USP34 TENM3 CACNA1S KMT2C XIRP2 TENM4 FAT1 SETD2 RYR3 ZAN SMG1 FAT3 ANK2 MDN1 PTPRZ1 OBSCN DNAH2 DNAH10 TNC VPS13D PKHD1L1 ANK1 NEB DNAH17 ASPM TENM2 LRP1 CSMD2 AHNAK2 DSP FCGBP TECTA LRP1B BLTP1 NBEA CACNA1B TRPM6 RYR2 MUC5B HYDIN SYNE1 ADGRV1 ABCC8 CMYA5 TRPM3 RYR1 AHNAK FAT2 LAMA3 CSMD1 COL6A3 BIRC6 ZFHX4 SVEP1 MYCBP2 MYO18B BOD1L1 KALRN PRKDC VPS13C FRAS1 FAT4 DST ANK3 CSMD3 MUC16
Column: 41525_2019_107_MOESM2_ESM.xlsx-UCEC-Gene
Caption: exception of PCPG, TGCT, THYM, MESO, DLBC, and CHOL (FWER, raw p-value*33, <0.05) (Fig. **1**)  Supplementary Data 1

Genes (95): ADSL AP4M1 ADRA2B ANXA9 ACTR1A ALDH3B2 ADSS1 ANKRD23 ALDH4A1 AQP12A AP1M1 ADH1A ABCD1 AGR2 ABCB8 ARHGAP1 AMHR2 ARHGAP24 ACSL5 ACP3 ABI1 ALDH8A1 ANKFY1 AMMECR1L APOC1 ANKS6 ALPK1 ARHGAP8 AKR1B1 AEN ARHGAP4 ALOX5 ANGEL1 APMAP ALDH1L2 ARHGAP19 AGT AKAP5 ACTN4 AMACR AKIRIN2 AKR1E2 ALG10B ANTXR1 ABAT ABCB10 ABCC2 ANGEL2 ADTRP ANKS4B CRYBG2 AKAP10 AMER1 COQ8B ADAM7 ALG14 ACAP2 AKT1S1 ACSM3 SDHAF3 ADI1 ABCC1 ALOX12 ABCA6 AKR1C8 AADACL3 ALG12 AGAP2 ADSS2 ARHGAP18 ADAM22 ACOX2 ADAMTS4 AGO1 ABHD17C ANAPC7 ARG1 AP1AR ACSM2A ALS2 ADAM17 APOA5 ADIPOR1 AKR1C1 ANKS1A ADAT3 ALOX15 AK2 AKT2 AFAP1L1 ARHGAP17 ADH7 AAR2 ABHD14A-ACY1 ANKRD44
Column: 41525_2019_107_MOESM2_ESM.xlsx-PRAD-Gene
Caption: exception of PCPG, TGCT, THYM, MESO, DLBC, and CHOL (FWER, raw p-value*33, <0.05) (Fig. **1**)  Supplementary Data 1

Genes (95): AMDHD1 SELENOI CBX4 CNOT7 ARPC5L BTBD6 ASB5 C1QL3 CDA FOXS1 FANK1 GRK2 ADORA2A SPMIP5 FABP5 FBLN7 ALKBH2 CREBRF FURIN NIBAN3 C18orf21 CDK9 ENPEP ATP5MC1 FUCA1 ENY2 DES DHH GML RIMOC1 CASP3 CBX1 ALG5 ALKBH6 FAN1 CABLES1 CYSLTR2 CPEB2 GART BCL6B BACC1 CIAPIN1 CERT1 FADS1 PGGHG ALPG C1QTNF8 FAM9B CCDC150 ELF5 EAF2 BABAM2 SPMIP2 ATG5 ATPAF1 CPNE5 DRC12 ANKRD45 ALDH4A1 FAM216B CCDC170 CCNB1 CFDP1 CSRP3 DNMT3L FCF1 SAXO2 CUTC APOBEC3F CNDP1 FCHO2 CYB5R2 DHFR RFLNA ALG6 ARFGAP3 ARSK GLIPR1L1 MIMS1 CSTF1 BBS10 GDPD1 CD300C SACK1F FBXO25 ANO9 DYNLRB2 C9orf78 C16orf46 CNPY2 AGTR2 DHX15 ZC3H11D CCNYL1 MAJIN
Column: 41525_2019_107_MOESM2_ESM.xlsx-OV-Gene
Caption: exception of PCPG, TGCT, THYM, MESO, DLBC, and CHOL (FWER, raw p-value*33, <0.05) (Fig. **1**)  Supplementary Data 1

Genes (94): ADAMTSL2 AIMP1 ABL1 AGTPBP1 ACTR8 ADH5 ACSL3 AFG3L2 AATF ADCK5 ACAD8 AKAP12 ALKBH4 ADH6 ADHFE1 ALDH5A1 AKR1D1 AIG1 ADORA1 ADAM8 AKR7A2 ABCB8 ACHE ACAA1 ADPGK ADRA1A AKAP1 ALG10B ALDOB ALDH9A1 AKAP7 ADIRF ABCC5 AGO4 ADAP2 ACTR10 AKTIP AKAP8L ALG8 AAR2 ACMSD ACADM AKR1A1 ACSS2 AIP AKT1 ALAS1 ACTN2 ACKR3 ABHD12B ALG10 ADM5 ACOX1 ADAM33 AIMP2 ACTR3B ACSM3 ALAD ADAD2 AGPAT5 AFAP1 ABI2 ABCB6 ADA AARSD1 ADAMDEC1 AKR1C2 AGXT ABCD1 ADRM1 AGFG1 ADORA3 AK5 ACVR1 ACOT1 AFF1 ABRA AKR7A3 AGO3 ACRV1 AJUBA ABCC2 AHSP ADIPOR2 ADCK1 ADAMTSL5 ADAMTS13 ALK ADPRS ACOX2 ACCSL AKT2 ACAP3 ADAM12
Column: 41525_2019_107_MOESM2_ESM.xlsx-LGG-Gene
Caption: exception of PCPG, TGCT, THYM, MESO, DLBC, and CHOL (FWER, raw p-value*33, <0.05) (Fig. **1**)  Supplementary Data 1

Genes (90): ACKR3 ACADL ACOT8 AASDHPPT A2M PRXL2C ACTRT2 ACADSB ACAD8 ABL2 ACOX3 AADACL4 ACSBG1 ACKR2 ACTN1 ACTR5 ABLIM2 ABCC5 ABI3BP ABCC4 ACBD3 ACAT1 ACBD5 ABCB10 ABHD13 AASS ACTR3C ABHD11 ACSM2B ACSM2A ACSL3 ACACB ACOT7 ACCSL ACTR8 ABHD17A ABCA3 ACSL6 ABHD12 ACKR4 AARS2 AADACL2 ACER1 ABHD17B ABCD3 ACSL1 ACSL5 ACSBG2 ABCA7 ACACA A3GALT2 ABCA6 ABHD14A ACSM1 ABTB1 ABCD2 AAAS ACTA2 ABHD16A A2ML1 GCNA ABCB4 ABR ACAA1 ABCG2 ACAD11 ABCB11 ACADS ABCE1 ABL1 ABHD16B ACSF2 AARS1 ACSM5 ABCA5 ABHD6 ABCC3 ACTR10 ACAP1 AAGAB LMTK1 ABCF1 ACTN2 ABAT A1CF ABCA8 ACSF3 ACAD9 ACR ABLIM3
Column: 41525_2019_107_MOESM2_ESM.xlsx-PAAD-Gene
Caption: exception of PCPG, TGCT, THYM, MESO, DLBC, and CHOL (FWER, raw p-value*33, <0.05) (Fig. **1**)  Supplementary Data 1

Genes (96): MAP9 FNDC3A DUS2 CLN5 RNASE13 ZNF230 PAIP1 NUAK1 CSTF2T SBF2 MAEL CC2D2A EPB41L1 CRHR1 ZBTB9 WDPCP SERPINB6 CDK3 RBM12B SH3BP2 NSRP1 TUBA1C LONRF1 IMMT MRPS27 SLC2A2 PDCD10 ERMN SASS6 PMS1 WDR37 ANXA13 TAS2R14 DDX42 AJM1 CLDN2 SLC16A1 SLC13A1 NARS1 YTHDC2 DBR1 LHX6 KRT10 VPS35L LMOD3 ANKRD42 ZNF300 INTS7 STRIP1 TM4SF20 CCDC6 CSPP1 IP6K3 EFCAB5 DDX46 PEX3 TEX101 FBXO47 FAH OR8B3 EHBP1 WIPF3 SHARPIN CHI3L2 PAQR9 PIP4K2A ABHD16A AOPEP ZNF678 AIMP2 ASPHD1 PDZD8 ARHGEF37 SATB1 GZF1 ZNF799 PHLDB1 AP1B1 NPFFR1 VN1R4 USP14 ZNF777 IQGAP1 CCDC39 TBX10 NDNF EZH1 TIGD4 SEC23A IQCF1 MTMR10 STIL CCDC73 ACADM ATP23 ELF2
Column: 41525_2019_107_MOESM2_ESM.xlsx-GBM-Gene
Caption: exception of PCPG, TGCT, THYM, MESO, DLBC, and CHOL (FWER, raw p-value*33, <0.05) (Fig. **1**)  Supplementary Data 1

Genes (96): A1CF ABCA1 AKNAD1 ACSM1 ABCG2 ADAM23 ABCC9 AHCYL2 GRK3 AIMP2 AIMP1 ALX1 ADAP2 ADPGK ALG10B DOCK4 ADCY7 LRBA ADAM18 ADAMTS1 ADRM1 ALDH16A1 ACAN AKAP12 ABCB8 ADRA2B ACTB JAML ADRA1B ABI1 AADACL2 ADAMTS14 ACE GCNA AIFM3 AHSG ALLC ADH6 ADAMTS18 ALOX5 AFF1 ADPRH AMBN ACTL6A ACSL1 ADAM15 GRK2 TTN ACP3 ADH1B ABRA NEXN ADARB2 A2M ALB ABL1 MAPDA AFAP1 ALMS1 AMER3 ABCB4 ACSL5 AMACR AHNAK2 AKTIP ALDH1A3 ABCA5 ABCB11 ADAMTS20 DNAH3 MMRN1 AHRR CAPN9 AGAP1 ADAMTS19 ABCC12 ACTRT1 FLACC1 ADAMTSL3 ACAD8 ADAM21 ALDH8A1 A4GNT BRWD3 ATRX ABCC4 ACTR1B ALG6 ACTR8 ALG13 ACTR10 ACSM2A ACLY ALPK1 TRANK1 VCAN
Column: 41525_2019_107_MOESM2_ESM.xlsx-UCS-Gene
Caption: exception of PCPG, TGCT, THYM, MESO, DLBC, and CHOL (FWER, raw p-value*33, <0.05) (Fig. **1**)  Supplementary Data 1

Genes (100): ARHGEF4 PIK3CG F11R ADRA2A SRRM2 TGFBR3 CCDC27 ALMS1 SASS6 OR10K2 USH2A AGTPBP1 PDE4DIP BMPR1A ZNF804B PTPRZ1 DNAH8 KCNB2 SOX5 DTWD1 CENPE DCAF12L2 HS3ST5 THSD7B MYH13 MARF1 DCAF4L2 ZCCHC14 TRPC7 DSP PCDH10 ACP7 SPTAN1 NCOA2 TLX3 KIF21B FAT1 ACAD10 NOX5 SGTA DMD GPR61 OR6V1 UBE2O SEC31A EZHIP GSDME ERBB4 MEX3A RAMP3 ZBTB22 CSMD3 EBF1 PNPLA8 SLA HMX2 CLTCL1 LRP1B LPO DENND2A SORCS3 OR4M2 POU6F2 FCSK MTMR1 NLRP8 MYT1L ASTN2 SHPK FASTKD2 OTUD7A ADAMTS12 WDFY4 SCN11A UNC45B ZMYND8 AGBL1 IL4I1 GNAT2 TMPRSS11E EGR4 PRDM14 THOC2 VAV3 MEI1 FAM78B ALDH18A1 CACNA1E CRAMP1 KLHL13 PDGFRB ADGRG4 FMN2 NRK TTN ATRN ASZ1 GBGT1 NIPBL FAM186A
Column: 41525_2019_107_MOESM2_ESM.xlsx-ACC-Gene
Caption: exception of PCPG, TGCT, THYM, MESO, DLBC, and CHOL (FWER, raw p-value*33, <0.05) (Fig. **1**)  Supplementary Data 1

Genes (100): CCDC136 PTPRA MYO18A DPYD C10orf120 VILL HAP1 CHD6 MUC16 FCGRT EIF4B MASP1 C14orf93 TRIM36 ADIPOR1 BPTF TGM2 PTPRN2 MYH15 CELF5 AFF4 LHFPL5 DEUP1 DCTN1 PLEKHM2 KRT4 ATXN2L SI TPTE ARHGEF3 ZNF541 C1QB ARFGEF2 PRMT6 ZNF551 TTN SERINC5 ACTR5 PEAR1 YIPF1 PI4KA NEK8 PHLDB3 WDR11 SVEP1 CNNM4 NBPF9 IGSF10 PTH1R KIAA1755 SLC8A1 LILRB2 ATG13 IQCH CCDC59 CASKIN2 NEDD9 KIAA1614 BMPR2 RYR1 SIPA1L3 PCLO GARIN3 MROH7 SLC25A6 USP26 RIF1 COL5A3 HMGXB3 AHSA1 SRRM5 CHRNG CSMD1 BST1 JAKMIP2 CD163L1 XIRP2 SSH2 EXOC6 ATP8B2 DPYSL4 ACSM2B AP2M1 KCNK5 CLEC16A DISC1 ATRN BTBD18 ACAD11 TTLL1 PER3 RNF41 GPATCH8 PPFIA3 CDCA7 BIVM-ERCC5 HSPB8 DYNC2H1 TRAF1 AOC1
Column: 41525_2019_107_MOESM2_ESM.xlsx-SARC-Gene
Caption: exception of PCPG, TGCT, THYM, MESO, DLBC, and CHOL (FWER, raw p-value*33, <0.05) (Fig. **1**)  Supplementary Data 1

Genes (99): CRACD C1orf122 ZNF777 KIF3C LRRFIP2 HEATR4 HBE1 BET1L GRK4 CERT1 NECAB2 OR10G8 KPTN CD1B ERAP2 PDLIM1 HOXC11 IDH3G KDM6B MPV17 MLH1 DTX3 GASK1B LEFTY2 IL6R BMP4 OR2A7 PAG1 ITM2C NOXA1 IFIT1B AEBP1 IFNA7 IGFBP7 ENG ERMP1 CASS4 HOXA9 PEX11B ATG4A OLAH EPB41 PRDM7 MARVELD3 PCYT1A SELPLG DNAJB2 BAG6 FAM78B ASB13 MSGN1 AP3B1 ANXA5 C1QTNF5 ALX4 DIS3L ELANE ENOSF1 ACSL4 PAQR7 CLIP3 KRR1 BAG1 PRMT2IP KIF24 DPCD IPMK APOBEC3D OR5K4 HTR5A LRRC43 PEMT H2AC6 CNN2 MYOM2 LAMP1 CDC42BPG OR2T34 EOGT DMBX1 ANKRD13D BBC3 GLO1 GINM1 EVI2A CSRP2 LEMD2 ADAMTSL4 GLRA1 DHX58 GAS2L1 NIPAL2 ESYT3 ATP6AP1 ARHGAP18 COG2 ZNF217 FAM131A LRRN4
Column: 41525_2019_107_MOESM2_ESM.xlsx-KIRC-Gene
Caption: exception of PCPG, TGCT, THYM, MESO, DLBC, and CHOL (FWER, raw p-value*33, <0.05) (Fig. **1**)  Supplementary Data 1

Genes (95): DMRTA1 ELAVL4 CHST11 ENDOG AURKAIP1 ADORA1 GRK2 DERL3 ANXA9 DSE BBOF1 CLDND2 DCP2 EWSR1 XAGE5 IDO2 WFIKKN2 ATP2B4 ARMC2 CEPT1 CES3 ITPKA DMBX1 ARHGAP25 CDC27 CAMKK2 ARHGEF2 DTL BCL11B FAM133A SLC18A1 MPO EEIG2 DPYD C1orf210 C5AR2 CHM ATF6B AVPI1 CALHM1 DSN1 BPGM EXOSC3 ENPP7 COL4A5 ENPP2 BRWD3 ACSL4 ADAM28 C1QL2 CCR2 STEAP3 PRKAB1 ACOXL DR1 CD38 DCLK2 ALOX15 HEBP1 ELMOD1 DBH MFSD2A KLK2 NECAB1 ATXN2L ARMCX3 PHETA2 PLA2G4D BFSP2 CYP26B1 HUWE1 KIAA1210 IREB2 OGDHL CYP27A1 MYO15A ARC DENND1C B4GALT3 NATD1 DSPP CASQ1 ANKRD13A GLP1R C2orf42 DDRGK1 CTIF ECE2 MCM5 EPHA1 FAM163A IL27 CPAMD8 BEST2 NOL10
Column: 41525_2019_107_MOESM2_ESM.xlsx-KIRP-Gene
Caption: exception of PCPG, TGCT, THYM, MESO, DLBC, and CHOL (FWER, raw p-value*33, <0.05) (Fig. **1**)  Supplementary Data 1

Genes (98): TRIM43 EIF2AK4 DHX38 CLEC16A BICD1 ATP1A1 MADD NEUROG3 ASCC2 CTC1 CROCC SCRN2 SACK1C PER3 HSPH1 ACY1 SORL1 ZNF500 ASH2L CDIN1 PKD1L1 CCR7 NISCH FBXW10 YY1 ERF ABCE1 PTOV1 ZNF541 ATP2A1 PCDHGC3 HDAC3 UTP25 MCPH1 HOMEZ RECK RIC3 USP36 SDC3 RTN3 GIPC1 XYLT2 ALX4 TSPAN10 PSD4 PLEKHA4 DCAF8 RAN KLF3 AICDA ZNF517 CBX6 SLCO2A1 LPIN3 CHAF1A THBS3 TMEM200B TOP3B SLCO5A1 NUP210 TXNL1 PROKR1 KIF14 ZNF687 FAHD2B RAPGEF1 AFAP1 LMLN SPTBN5 ZNF471 GATA3 ONECUT1 AP4M1 HPS6 PRKCZ DNM2 HDAC11 SVOPL SHPK SNUPN LRRC24 BRWD1 GPR20 KCNH3 GRK2 GPATCH4 PNISR PHF3 AMOTL1 NKD1 CLSTN3 SMARCD2 FEM1A SLC26A1 RPL22 ZMYM2 CETN3 LRRC8D
Column: 41525_2019_107_MOESM2_ESM.xlsx-ESCA-Gene
Caption: exception of PCPG, TGCT, THYM, MESO, DLBC, and CHOL (FWER, raw p-value*33, <0.05) (Fig. **1**)  Supplementary Data 1

Genes (100): PHF3 IPO7 LRP1 TTN ANKRD17 REDIC1 APLNR SYTL2 MYH13 HECTD4 DNAH8 CEMIP2 CTIF MTUS1 PTPRJ SLC43A3 DNAH3 PNMA2 ASGR2 AHNAK MUC17 ALK CELF1 SLC26A9 ADSL LRRTM1 MYCBP2 PKHD1 ZNF761 NIPAL3 MUC16 NDE1 NUP205 GTF3C2 ADGRB3 TRPM6 SPIN3 PAN2 CLCN4 TACC2 DNAJC6 DHX38 ADAMDEC1 DPP4 PLOD1 GRPEL1 ENPP3 PSG3 NBAS RASGRF1 UBR4 LNX1 FAM167A NRDE2 CMYA5 ZNF611 DDIAS GTF3C1 LRP6 FBN3 STAU1 CRTAC1 SYNE1 BMX PLP1 OR1Q1 CACNB2 ILF3 SLC14A2 DSN1 CUL9 H1-8 ASIC3 RETREG2 FLVCR2 ZBTB3 USP31 DNAH10 TYW1 PLXNA4 RBM14 DNAH2 HSPH1 IGFL1 USP19 TSHR MYO1D ZNF607 DOCK7 MXRA5 SLC11A2 GPRASP1 MUC4 ACACA ANK1 VWA3A HUWE1 ZNF106 MKI67 FASTKD3
Column: 41525_2019_107_MOESM2_ESM.xlsx-LAML-Gene
Caption: exception of PCPG, TGCT, THYM, MESO, DLBC, and CHOL (FWER, raw p-value*33, <0.05) (Fig. **1**)  Supplementary Data 1

Genes (93): ALPK3 BNC2 CDHR3 ANO9 AP1M1 AQP1 CALHM1 BIN1 CD33 ATXN3L AHNAK BCORL1 SPATA31H1 ATP6V1B2 CCDC33 BCAS1 BOD1L1 ACOT12 ATP11C CCT8L2 FNDC11 ANAPC2 BRINP1 CCDC181 ABHD17A ANGPTL2 COQ8B ARHGAP33 CECR2 FAAP100 CCDC28B CDC42BPA ATP13A3 BSG TEX44 CCDC22 BUB1 APOBEC3G ARHGEF39 ANKRD6 ATXN7 AP3M2 CCKAR ABCB5 ABCA2 AHNAK2 ARHGAP4 BDKRB1 ADAMTS16 CDK6 QNG1 ACTBL2 AP1M2 FYB2 ALPL SHLD1 CDCA2 BRF2 C8orf48 RTL10 ASIC4 PROSER3 C1R ACIN1 CAND2 CACNA1D ABTB2 ANKRD66 BMP7 ANKRD52 CACNA1B ATR CIART C12orf60 CCDC60 ATP11A ARSA ATP2A3 AMH CEACAM16 AGO3 CASZ1 ARRB1 CCDC112 CACNA1S C1orf174 ABCC10 BTBD16 BACH2 CACHD1 AKAP9 CCL27 ADORA2A
Column: 41525_2019_107_MOESM2_ESM.xlsx-KICH-Gene
Caption: exception of PCPG, TGCT, THYM, MESO, DLBC, and CHOL (FWER, raw p-value*33, <0.05) (Fig. **1**)  Supplementary Data 1

Genes (100): ARHGEF15 CFAP61 CBX2 ATF7IP ATP8B4 ALMS1 ATP1A2 CDH3 GRK3 CDH7 MAB21L4 CNTNAP5 ANK1 BUB1 AGAP2 ATP2C2 CDK3 CNTN1 BEND3 ALPL CDC27 C1orf116 COG2 ANKRD50 AGRN ASMTL NKAPD1 BICD1 CNGA2 CFP CCAR1 B4GALNT2 CAMSAP1 ADCY5 CCDC180 ARMCX1 CASP14 ABCA3 CHIT1 CLP1 CHRM1 CBL COL22A1 CACHD1 AOX1 AHI1 CHST15 CHST12 CACNA2D1 CENPF ATF6B ADIPOR1 ATP5MF-PTCD1 CELSR1 ABCA7 CCDC8 CACNA1C ASCC3 CASC3 CD93 ALDH1A3 CASKIN1 APOA4 BAG3 CLEC18B ASB10 ANKRD2 ARSF CCER1 TLE5 ABHD8 AGAP1 AKAP13 AP3B2 ARHGEF11 CDC20B FAM241A CAMTA1 CLPSL2 CACFD1 CLCA1 APBA2 CHMP7 ARMCX2 BRD4 AP3D1 CDH18 ANGPT4 CDCP2 BBOX1 CNTROB CNTN2 C1QTNF8 ASB11 PRR23E ADCY9 CIITA ADAD2 BIRC5 ATP10D
Column: 41525_2019_107_MOESM2_ESM.xlsx-UVM-Gene
Caption: exception of PCPG, TGCT, THYM, MESO, DLBC, and CHOL (FWER, raw p-value*33, <0.05) (Fig. **1**)  Supplementary Data 1

Genes (99): SERPINA9 SEMA6A DENND4C SLC4A10 CEP162 DLX2 MAGEB4 P2RY13 ARAP1 RYR3 MARCHF10 TAF5 ELAC2 UTP4 H1-5 GLI3 CLN3 GEMIN5 H2AC7 HOXA3 RTL9 SLC19A1 DOK3 ATP1A1 ETAA1 PHKA1 LAMA2 LTBP3 FOXD2 LSAMP HOXC4 KLRC4 DYNC2LI1 PA2G4 SASH3 WRNIP1 MED19 ADGRA2 EID1 SMC3 CTTNBP2 IRX4 DMD RERE DNAJB7 CNNM4 ACOXL NFKB2 INTS4 ESF1 UBE3D CYP24A1 SPTBN5 NR0B1 NAT14 KIR3DL1 MELK SHOC2 TXNRD1 SETD5 KCNC3 H3C10 PLA2G4F DENND2B SMAD6 DCLRE1C NOTCH3 MAPK6 SCML2 MCOLN1 ZNF862 LONP1 TUBG2 NIPBL SP140 USP34 SETD3 TNR ZFHX3 GDF3 AFF4 ARHGAP35 CDCA2 FRYL EEF2K CUL4A PCDHGA4 NRAP MKS1 LHX8 WFS1 TACC2 ZNF280B GPC6 ZXDA NMT1 FBXW10 TIRAP PPP1R18
Column: 41525_2019_107_MOESM2_ESM.xlsx-TGCT-Gene
Caption: exception of PCPG, TGCT, THYM, MESO, DLBC, and CHOL (FWER, raw p-value*33, <0.05) (Fig. **1**)  Supplementary Data 1

Genes (99): ARMH4 BRPF1 SPATA31H1 CADM4 MAP1S BRIP1 CPEB3 CHST4 CSAD SAMD4B ALDH8A1 C2orf68 CAMTA1 CDHR2 PLA2G3 C16orf89 AOAH CDX4 ATP6V1E2 CD163L1 AMT DNAJB2 CLN6 BCR PDS5A CDKN2C TNS3 CAPNS2 CLDN3 CTPS1 AFAP1L1 CLPB CCDC22 GZF1 AMTN COL1A2 BAZ1A FNDC1 ELN ARHGAP10 DHX34 CLIP3 CMPK2 CADPS2 CCR10 EOLA1 BCL7A DLL3 CBX2 HSPG2 ALDH1A3 DDX19B CACNB2 SNTG1 AARSD1 ASL XRRA1 RCL1 ALPP DNAJC14 CDKAL1 IQGAP3 BRINP1 FICD AXL AP1S1 ABCG2 ACTMAP BRD1 GPR25 CLEC4F CADM3 CYP2S1 ARL4D C2orf78 ABRA CYP2A7 RENBP DCAF8 CABIN1 ASXL3 ARID1A CWC22 ADORA1 CXCR3 KLK13 USP43 BCO2 CAPN12 ACTBL2 CASS4 GLI1 MTCL1 TGM1 TMEM131 DNA2 OTOGL CCDC88C MYO3B
Column: 41525_2019_107_MOESM2_ESM.xlsx-THCA-Gene
Caption: exception of PCPG, TGCT, THYM, MESO, DLBC, and CHOL (FWER, raw p-value*33, <0.05) (Fig. **1**)  Supplementary Data 1

Genes (98): C2CD3 NYNRIN PGLYRP2 BCAR1 PRKAR1A SERPINF1 PPP1R3B R3HDML TUB ORC5 UNC5A GCSAML AKAP4 LRRC25 SHISA3 WASHC4 INSRR DCAF4L2 PNISR ATP2A1 MUC16 GPR180 ZFHX4 ATRX XPNPEP2 ARHGEF12 SCNN1B NSUN6 SUPT16H ZSCAN21 TMEFF2 KAT6A ELOA JADE2 CDK5RAP1 RC3H1 RSPH6A FOXI2 PCDHB12 MAML3 YME1L1 SNX20 GPR149 POLE SRP72 RRBP1 URM1 NIBAN1 CEP192 WT1 OR4K1 MAGEB1 CNTNAP3 ABCA2 PPT2 MAGEC1 SLC9A4 PAPOLA VAMP3 KLHL36 PNO1 CCDC110 PAX1 SGO1 HDHD5 NRROS METTL1 ADGRL3 SETBP1 GIT2 POLR1B BICD1 SBF1 NEK4 BZW2 PRRC2C PNPLA8 MRGPRX3 IWS1 ZNF687 KLF12 MARCHF7 DUOX2 GRIA2 RABEPK PHTF2 EPHA3 TRIM17 RPS27A PABIR3 OR51B4 URGCP DSC2 DVL2 AGPAT3 CYTIP MAS1L TMEM8B
Column: 41525_2019_107_MOESM2_ESM.xlsx-PCPG-Gene
Caption: exception of PCPG, TGCT, THYM, MESO, DLBC, and CHOL (FWER, raw p-value*33, <0.05) (Fig. **1**)  Supplementary Data 1

Genes (100): ODR4 FBXL18 ACSM4 AP4B1 RIPOR3 DCHS1 CD79A DNAAF9 CASR ATP8B4 ABCG2 FERMT2 ADAMTSL4 ANAPC7 CSTF3 AWAT2 ALOX15B CDKN2C DGKK FBP2 FAM53C ESX1 ANKDD1B ARHGAP26 CWC22 GARIN1B ACTL6B FBL APEH CDK14 ARMC6 CIC DMD POU2AF3 ATP1A2 FNIP2 ERICH6B FCGBP EHF FCHO1 ACO2 DIDO1 CASZ1 ARAP1 ATP5PF ASL GLI2 ABCB4 LRATD2 DIP2A FKBP8 ABHD1 JAML C8orf82 CES1 CSTB CAMK2G FRMPD3 NIPSNAP2 CIT COL8A2 GALNT2 CORIN COPB2 ATRX COPA DENND1C CACTIN ATP6V1A CMTR1 AXL ELMOD3 ACVR1 ARC FBXO38 FBF1 DOC2A CSNK1A1L CAPZA1 DAG1 BNC1 AQP1 CRYAA EEF1B2 CTDP1 CAST DPEP2 GIPC3 CNTN6 FGB CYTH4 DCAF10 C6 CLCNKB DYNC2H1 DENND5A EXTL1 CD27 CTTNBP2 ANK1
Column: 41525_2019_107_MOESM2_ESM.xlsx-MESO-Gene
Caption: exception of PCPG, TGCT, THYM, MESO, DLBC, and CHOL (FWER, raw p-value*33, <0.05) (Fig. **1**)  Supplementary Data 1

Genes (95): AGFG1 CNTNAP3B BPIFB4 BRD2 DCST1 STAC CA3 UACA C1QTNF1 CCDC39 DOCK10 DACT1 ATRIP DTX3L ABHD17B BRD4 ATPAF1 BCL9L MIA2 ASH2L ADAD2 BRCA2 CCNH SOCS1 MEPCE AP1G2 AP3M1 FZD7 LRP2 ATR ARHGAP45 KICS2 CASKIN1 ANGEL1 METTL2A CHST6 CPEB4 BACH2 RUSF1 DNAH2 BTBD17 EP400 ARHGEF1 CYTH3 SVIL ITPRID1 RASIP1 KLHL1 COL23A1 ATP12A HMCN1 SPMIP6 CYP27C1 CEP83 C6orf62 CNOT2 FREM1 CYP46A1 ASCC3 CHD1 OR6B3 PARD3B PIM2 ATP5ME CASD1 CD83 ACADSB CSNK2A1 FREM2 ATAD3A GASK1B SGIP1 AGPAT2 CLEC1A CNRIP1 STX16 CMYA5 CBARP CISH ATP6V0A4 BCL2A1 DTL BMS1 CDK12 CSNK1G3 DDX47 CHD2 PNPLA5 BMP7 CHST5 AHNAK ZNF708 COL1A1 ATP6V0A1 ABCA2
Column: 41525_2019_107_MOESM2_ESM.xlsx-DLBC-Gene
Caption: exception of PCPG, TGCT, THYM, MESO, DLBC, and CHOL (FWER, raw p-value*33, <0.05) (Fig. **1**)  Supplementary Data 1

Genes (95): ATXN7L3B BMP5 ADH6 C2CD2L ATP7B LRTM3 ACVR1B ACSL5 ATE1 C1QBP APOL2 ARL8A ATP9B ASPRV1 C10orf62 CARNS1 AXIN2 ADAM21 APMAP CCDC74A B2M ACLY ABCC2 C1orf174 ACVR2A BFSP1 ACADVL ADAM33 CALCB APBB3 FAAP100 BTG3 BIRC3 ARSL DMAC2L ATF6B AMBP BMP4 SPATA31G1 CASKIN1 ABCA9 BMP6 CCDC170 AOX1 A2M SELENOH ODAD2 ASXL3 ANKRD42 ATP8B1 AP3S2 ASIC4 BCAP29 HOATZ ACTMAP ASCC2 ANKFY1 C1S BTBD8 ATG2A ADCY3 C18orf63 C8orf33 BCAN ATAD2B ABCC3 ASH1L ARMC6 PRR23E CCBE1 C9orf85 ABI3 AGFG1 CCT4 CCDC9B CARD11 ATAD3C ANKMY1 ACSM2B BRWD1 CAPN1 BTNL9 ATP6V1G1 BCLAF1 ALG11 C9orf152 ANKRD13C AGO3 CACNA1I AIFM3 ASB2 ATF4 ABCB11 ATF5 ATP8B3
Column: 41525_2019_107_MOESM2_ESM.xlsx-CHOL-Gene
Caption: exception of PCPG, TGCT, THYM, MESO, DLBC, and CHOL (FWER, raw p-value*33, <0.05) (Fig. **1**)  Supplementary Data 1

Genes (95): ABCG1 AVPR1B ASH1L A2ML1 PRMT2IP CENPH ANO5 ALPL BRD1 ACBD5 C1QC ARHGEF17 AHNAK2 PLEKHG7 ARHGAP31 AGBL5 C9 ADD3 CCNB3 JAML AFG3L2 CCDC185 C15orf40 CD4 BAG6 ARHGEF26 ATR CARS1 ARSH CCDC183 CCDC40 CAMK2N2 CC2D1B B3GNT4 VXN ACAN ABCB4 RSRP1 AWAT2 ALDH5A1 BTN3A1 C10orf71 CYBC1 ADCY5 ARID4B ATP2B4 CCT5 BAHD1 AADACL2 C19orf84 ANKRD62 CALM3 CACNA1G ANO1 AKAP6 ARPC1A C6orf89 ARGLU1 ATOH1 CAB39L CACNA1S PXYLP1 CENPL LRTM3 ABCA2 CIMIP6 ALPG AIMP2 CARD19 CDC27 ODAD1 CATSPERG CBLC ADAMTS13 ARHGAP36 ACBD3 HOATZ BNC2 JHY CENPC CCDC174 ANKRD34A CHLSN SLF1 AMHR2 CCDC150 BCL9L CCDC172 ARID2 CADM4 ABCC9 BOC ATP11A ARHGAP4 C1orf167
Column: 41525_2019_107_MOESM2_ESM.xlsx-THYM-Gene
Caption: exception of PCPG, TGCT, THYM, MESO, DLBC, and CHOL (FWER, raw p-value*33, <0.05) (Fig. **1**)  Supplementary Data 1

Paper: PMC7424531 (part 1 of 2)
